Paper: PMC11460327 (part 4 of 4)
Source: Rummagene, which extracts columns of genes from supplementary tables. Genes are given as human symbols even where the study used another organism, and not in the table's order.

Column: pr4c00606_si_007.xlsx-3-Gene_Names
Genes (1114): A2M AARS1 AASDHPPT ABCE1 ABCF1 ABI1 ABRAXAS2 ACAT1 ACAT2 ACBD3 ACIN1 ACLY ACOT7 ACTA2 ACTB ACTBL2 ACTC1 ACTG1 ACTL6A ACTR1A ACTR1B ACTR2 ACTR3 ADAMTS1 ADAR ADD1 ADH5 ADISSP ADK ADRM1 ADSL ADSS2 AFDN AFF4 AGFG1 AGL AGRN AHCY AHCYL2 AHSA1 AIMP1 AIMP2 AK1 AKAP12 AKR1B1 AKR7A2 ALB ALDH1A2 ALDH7A1 ALDH9A1 AMBP AMOT AMOTL1 AMPD2 ANK3 ANKEF1 ANKFY1 ANKRD40 AP1B1 AP2A1 AP2B1 AP3D1 AP3S1 APEX1 API5 APOA1 APOA2 APOB APOD APOE APP APRT ARCN1 ARF1 ARF3 ARF4 ARF5 ARHGAP17 ARHGEF7 ARID1A ARID1B ARL2 ARPC3 ASNS ATG3 ATIC ATP1A3 ATP5F1B ATP6V0A1 ATP6V1A ATP6V1B2 ATP6V1E1 ATP6V1F ATP6V1H ATXN10 ATXN2L B3GAT3 BABAM1 BABAM2 BAG6 BAIAP2L1 BCLAF1 BCS1L BDH2 BIRC6 BLVRA BOD1L1 BRCC3 BRD4 BUB3 BZW1 C1R C1orf35 C3 C4A C4B C4BPA CACTIN CACYBP CAD CALR CAMK2D CAND1 CAPN2 CAPZB CARHSP1 CARM1 CASC3 CBL CBR1 CBS CCAR2 CCDC6 CCDC93 CCNK CCT2 CCT3 CCT4 CCT5 CCT6A CCT7 CCT8 CD5L CDC37 CDC42 CDC5L CDH1 CDK1 CDK11B CDKN2AIP CEP135 CEP170 CFH CFL1 CHAF1B CHD1L CHD4 CHERP CHGB CHORDC1 CHST12 CHST14 CIAO1 CILP2 CKAP5 CKB CLEC11A CLIC1 CLIC4 CLSTN1 CLSTN3 CLTC CLU CLUH CMTR1 CNBP CNN3 CNOT1 CNOT11 COG3 COL18A1 COL2A1 COPA COPB1 COPB2 COPG1 COPG2 COPS2 COPS3 COPZ1 CORO1A CORO1C CORO6 CORO7 CPB2 CPNE1 CPSF1 CPSF2 CPSF3 CPSF6 CPT2 CPXM1 CRLF1 CRLF3 CRYZ CS CSDE1 CSE1L CSK CSTF2 CTBP1 CTIF CTNNA1 CTNNB1 CTPS1 CTPS2 CTSG CTU1 CUL2 CUL4B CYFIP1 CYFIP2 DARS1 DAZAP1 DBNL DCHS1 DCPH1 DCTN1 DCXR DDI2 DDX1 DDX17 DDX19B DDX39B DDX3X DDX42 DDX5 DDX6 DEFA1 DHX15 DHX9 DIAPH1 DIAPH2 DICER1 DIS3 DNAH17 DNAJA1 DNAJB1 DNAJC10 DNAJC7 DNHD1 DNM1L DNM2 DNM3 DOCK11 DOCK7 DOCK8 DPP9 DPYSL2 DPYSL3 DRG2 DSP DSTN DTNA DUS2 DYNC1H1 DYNC1I2 DYNC1LI1 DYNC1LI2 DYNLL1 ECPAS EDC3 EEF1A1 EEF1B2 EEF1D EEF1G EEF2 EFL1 EFTUD2 EGFL7 EGLN1 EIF2B1 EIF2B4 EIF2B5 EIF2S1 EIF2S2 EIF2S3 EIF3A EIF3B EIF3C EIF3CL EIF3D EIF3E EIF3F EIF3G EIF3H EIF3I EIF3J EIF3L EIF3M EIF4A1 EIF4A2 EIF4A3 EIF4E EIF4G1 EIF4G3 EIF5 EIF5A EIF5B EIF6 ELAC2 ELAVL1 ELOB ELOC ELP1 ELP2 EMG1 EML4 ENO1 ENO3 EPB41 EPB41L2 EPPK1 EPRS1 ERP44 ESD EXOSC3 EXOSC4 F10 F11 F2 F5 FABP5 FAM120A FAM120B FARP1 FARSA FARSB FASN FBLN1 FBN1 FBN2 FBXL18 FCN3 FDPS FGA FHL1 FKBP4 FKBP5 FLII FLNA FLNB FLNC FMR1 FN1 FN3KRP FNDC1 FRAS1 FREM2 FSCN1 FSD1 FTO FXR2 G3BP1 G3BP2 G6PD GAD2 GALK1 GAN GANAB GAPDH GAPVD1 GARS1 GART GATAD2A GBF1 GCN1 GDF11 GEMIN5 GFPT1 GFUS GIT1 GLI1 GLMN GLO1 GLRX3 GMDS GMPPA GMPPB GMPS GNAS GNB1 GNB3 GNL1 GNPNAT1 GOLGA3 GORASP2 GPATCH11 GPATCH8 GPHN GPN1 GPS1 GPX1 GRHPR GRN GRWD1 GSK3B GSPT1 GSTM3 GSTP1 GTF2A1 GYG1 GYS1 H2AC18 H2AX H2AZ1 H2BC12 H3-3A HAPLN3 HAT1 HCFC1 HDAC2 HDLBP HEATR6 HECTD1 HIP1R HLA-A HLA-C HMGCS1 HNRNPA1 HNRNPA2B1 HNRNPA3 HNRNPAB HNRNPC HNRNPD HNRNPH1 HNRNPK HNRNPL HNRNPM HNRNPR HNRNPU HNRNPUL1 HNRNPUL2 HOMER1 HP HPR HPRT1 HRG HSD17B10 HSD17B4 HSP90AA1 HSP90AB1 HSP90B1 HSPA1B HSPA1L HSPA2 HSPA4 HSPA4L HSPA5 HSPA6 HSPA8 HSPA9 HSPD1 HSPG2 HSPH1 HUWE1 HYOU1 IARS1 ICE1 IDE IDH2 IDH3A IDI1 IGF2BP1 IGF2BP2 IGF2BP3 IGF2R IGFBPL1 IGL ILF2 IMPDH2 INHBC INHBE IPO11 IPO4 IPO5 IPO7 IPO8 IPO9 IQGAP1 ITIH1 ITIH2 ITIH3 ITPA JUP KARS1 KCMF1 KDM1A KHDRBS1 KHSRP KIF1A KIF5B KIF5C KIFBP KLC1 KLC2 KLKB1 KNG1 KPNA1 KPNA2 KPNA3 KPNA4 KPNB1 KPRP KRT1 KRT10 KRT14 KRT15 KRT16 KRT17 KRT2 KRT38 KRT5 KRT6A KRT6B KRT77 KRT9 L3HYPDH LAMA5 LAMB2 LAMC1 LAMC2 LANCL1 LAP3 LARP1 LARS1 LDHA LDHB LGALS3BP LGMN LIG1 LIMA1 LLGL1 LOC102723407 LOXL2 LPA LPL LRBA LRRC40 LRRC47 LSM12 LTBP1 LTBP3 LUC7L2 LUC7L3 LYPLA2 LYPLAL1 MAEA MAN1A1 MAN1A2 MAP1S MAP2K1 MAP2K2 MAP3K7 MAP7 MAPK1 MAPK3 MAPRE1 MAPT MARS1 MAT2A MATR3 MCM2 MCM3 MCM4 MCM5 MCM6 MCM7 MCTS1 MDC1 MDH2 ME2 MECP2 MED1 MED30 MEPCE METAP2 METTL1 MID1 MIF MIOS MKLN1 MMAB MMP1 MMP13 MMP2 MMRN1 MMS19 MOV10 MPST MRE11 MRI1 MROH7 MSH2 MTA1 MTA2 MTAP MTHFD1 MTOR MTREX MVD MYH14 MYH9 MYO18A MYO6 NAA10 NAA15 NAA50 NAE1 NAGK NAMPT NANS NARS1 NASP NBEA NCAPG NCAPH NCBP1 NCKAP1 NDRG1 NEDD1 NEK9 NELFB NELL1 NELL2 NGLY1 NHLRC2 NID1 NID2 NIPBL NIT1 NIT2 NLE1 NLN NLRC3 NME1 NMT1 NONO NOP2 NPEPPS NPLOC4 NPM1 NPNT NPTN NRAS NRBP1 NRDC NSF NSRP1 NSUN2 NT5C2 NUCLEOLIN NUDCD1 NUDT21 NUFIP2 NUP93 NUTF2 OAF OGA OLA1 OSBP OSBPL11 OSBPL9 OTUB1 OTUD4 OXSR1 P2RX1 PA2G4 PAAF1 PABPC1 PABPC4 PAFAH1B1 PAFAH1B3 PAICS PALLD PANK4 PAPLN PAPOLA PAPSS1 PARP1 PCBP1 PCBP2 PCBP3 PCDH20 PCNA PCOLCE2 PDCD2L PDCD6IP PDCL3 PDE12 PDIA3 PDLIM1 PDLIM5 PDXK PF4V1 PFAS PFKL PFKM PFKP PFN1 PFN2 PGAM1 PGD PGK1 PGM3 PHGDH PHPT1 PICALM PIWIL2 PKM PLAA PLAT PLG PLRG1 PLS3 PLTP PM20D2 PMM2 PMPCA PMPCB POLR2H POLR3B PON1 POP1 POTEE PPA1 PPA2 PPAT PPBP PPIA PPID PPIH PPM1F PPM1G PPP1CA PPP1CB PPP1CC PPP1R12A PPP2CA PPP2CB PPP2R1A PPP2R2A PPP4C PPP5C PPP6R1 PRDX1 PRDX2 PRDX4 PRDX6 PREP PRKAR2A PRKAR2B PRKDC PRMT1 PRMT3 PRMT5 PROS1 PRP4K PRPF19 PRPF4 PRPF8 PRPS1 PRPSAP1 PRPSAP2 PRSS23 PSIP1 PSMC1 PSMC2 PSMC3 PSMC4 PSMC5 PSMC6 PSMD1 PSMD10 PSMD11 PSMD12 PSMD13 PSMD14 PSMD2 PSMD3 PSMD9 PSME3 PSMG1 PSPC1 PTBP1 PTGES3 PTPN23 PUF60 PUS10 PXDN PYCR3 PYGB PYGL PZP QARS1 QDPR QSOX1 QTRT1 QTRT2 RAB11FIP5 RAB1A RAB21 RAB3GAP2 RAB7A RABGAP1 RABGGTA RABL6 RAC2 RACK1 RAD18 RADX RALA RALGAPB RAN RANBP1 RANBP10 RANBP2 RANBP6 RANBP9 RANGAP1 RAP1B RARS1 RBBP4 RBBP7 RBM12 RBM26 RCC1 RCC2 RECQL RHOA RHOC RING1 RMND5A RNASE3 RNH1 ROCK1 ROCK2 RPA1 RPA2 RPL10 RPL10A RPL11 RPL12 RPL14 RPL15 RPL18A RPL19 RPL21 RPL23 RPL23A RPL28 RPL3 RPL30 RPL35A RPL4 RPL5 RPL7A RPL9 RPLP0 RPLP1 RPP30 RPS11 RPS12 RPS14 RPS15A RPS16 RPS17 RPS2 RPS20 RPS23 RPS27 RPS27A RPS3 RPS3A RPS4X RPS5 RPS6 RPS6KA3 RPS9 RPSA RPSA2 RREB1 RRM1 RRP9 RTCB RUVBL1 RUVBL2 S100A11 SAAL1 SAE1 SAFB SAFB2 SAR1A SARS1 SART1 SBDS SCFD1 SCUBE3 SCYL1 SEC13 SEC16A SEC23IP SEC24B SEC24C SEC24D SEC31A SELENOP SEMA3A SEPSECS SEPTIN8 SEPTIN9 SERBP1 SERPINA1 SERPINA5 SERPINC1 SERPIND1 SERPINE1 SERPINE2 SERPINF2 SF3A1 SF3A2 SF3A3 SF3B1 SF3B2 SF3B3 SFPQ SFRP1 SH3GL1 SH3GLB1 SHMT1 SHMT2 SIN3A SKIC2 SKIC3 SLC1A2 SLC25A12 SLTM SMARCA4 SMARCC1 SMARCC2 SMARCD2 SMARCE1 SMC4 SMOC1 SMPD1 SMS SMU1 SND1 SNRNP200 SNRNP40 SNRPA1 SNRPD2 SNRPF SNU13 SNX6 SORD SPAG9 SPICE1 SPTAN1 SRM SRP19 SRP68 SRRM1 SRRT SSB SSRP1 STC1 STC2 STIP1 STRAP STRN4 STUB1 SUCLG2 SUGT1 SV2A SWAP70 SYMPK SYNCRIP SYTL4 TAB2 TAGLN2 TALDO1 TARS1 TBC1D2B TBCB TBCD TBCE TCOF1 TCP1 TES TFPI2 TGFB1 THBS1 THBS2 THRAP3 TIGAR TIMP1 TIMP2 TLE3 TLE4 TLN1 TNC TNFRSF1B TNPO1 TOMM34 TOP1 TPI1 TPP1 TPP2 TPR TRAP1 TRIM25 TRIM28 TRIM33 TRMT5 TRMT6 TRMT61A TTC38 TTLL12 TUBA1A TUBA1B TUBA1C TUBA4A TUBAL3 TUBB TUBB1 TUBB2A TUBB2B TUBB3 TUBB4A TUBB4B TUBB6 TUBB8 TUBG1 TUBGCP2 TUBGCP3 TXN TXNL1 U2AF2 UAP1 UBA1 UBA2 UBA5 UBA6 UBE2M UBE2O UBE2Z UBR4 UCHL1 UCHL3 UCHL5 UGDH UMPS UNC45A UPF1 UROD USO1 USP10 USP14 USP15 USP24 USP5 USP7 USP9X VARS1 VAT1 VPS18 VPS26B VPS29 VPS35 VTA1 VTN WDFY1 WDR1 WDR12 WDR26 WDR33 WDR43 WDR5 WDR77 WIF1 WNK1 XPNPEP1 XPO1 XPO4 XPO5 XPO7 XPOT XRCC5 XRCC6 XRN1 YARS1 YBX1 YKT6 YWHAB YWHAE YWHAG YWHAH YWHAQ YWHAZ ZC3HAV1 ZFR ZYX ZZEF1

Column: pr4c00606_si_008.xlsx-SAINT_vs_In-house-Unnamed_3
Genes (7): CCN1 CCN2 COL12A1 F13A1 MMP14 PLAT SERPINE1

Column: pr4c00606_si_008.xlsx-SAINT_vs_In-house-TIMP2-TurboID_In-house_hits_duplicates
Genes (5): CCN1 CCN2 COL12A1 F13A1 MMP14

Column: pr4c00606_si_008.xlsx-SAINT_vs_In-house-Unnamed_10
Genes (20): CCN1 CCN2 CCT8 CFL1 COL12A1 COL1A1 COL2A1 CORO1C F13A1 FLNA HNRNPU ITIH2 MMP2 PCOLCE2 PLAT PLAU SERPINE1 SRRM2 SRSF11 THBS1

Column: pr4c00606_si_008.xlsx-SAINT_vs_In-house-TurboID-TIMP2_In-house_hits_duplicates
Genes (11): CCN1 CCN2 COL12A1 COL1A1 F13A1 MMP2 PCOLCE2 PLAT PLAU SERPINE1 THBS1

Column: pr4c00606_si_008.xlsx-SAINT_analysis_results-GeneNames
Genes (187): ACTB ACTC1 ACTG1 ADH5 AFP AHSG AIM2 AKR1B1 ALB ALDOA ANXA5 APOC3 ARGLU1 ATOX1 B2M C19orf33 C1R C3 CAP2 CCN1 CCN2 CCT8 CFI CFL1 CIMAP3 CKM CLEC3A COL12A1 COL1A1 COL1A2 COL2A1 CORO1C CTSB DDX17 DSG1 DSP EEF1A1 EEF2 EFEMP1 EIF5B ENO1 ERO1A F13A1 F2 FHL1 FKBP1A FLNA FLNC FN1 FSTL1 FUBP1 GAPDH GDI1 GFPT1 GFRA1 GOLGB1 GSTP1 H1-2 H1-4 H2BC1 HBD HBE1 HNRNPA1 HNRNPA2B1 HNRNPA3 HNRNPC HNRNPD HNRNPH1 HNRNPK HNRNPM HNRNPR HNRNPU HPX HSP90AA1 HSP90B1 HSPA5 HSPA8 IARS1 IFI16 IGF2 IGFBP2 IGFBP7 ITIH1 ITIH2 KNG1 KPRP KRT1 KRT10 KRT14 KRT16 KRT17 KRT2 KRT5 KRT6A KRT6B KRT77 KRT8 KRT9 LASP1 LDHA LDHB LGALS1 LMNA LOXL2 LRPPRC LTBP1 LTBP3 LTF LUC7L2 MCCC1 MMP14 MMP2 MRC2 MROH9 MSN MYH9 NPM1 P4HB PC PCBP3 PCCA PCOLCE2 PFN1 PGAM1 PGK1 PKM PLAT PLAU PPA2 PPIA PPIE PRDX1 PRNP PRPF38A PRPF38B PRSS23 PSAP PTPRS PZP RBP4 RECQL5 RFX4 RNF103 RPL14 RPL6 S100A6 SCRN1 SERPINC1 SERPINE1 SERPINF2 SFPQ SNRPD1 SNX19 SOD2 SPTA1 SRRM2 SRSF11 SRSF3 SUB1 SUPT6H SYN2 TAF1 TAGLN2 TCOF1 TF TGM2 THBS1 THRAP3 TIMP2 TKT TNFRSF10B TPI1 TUBA1A TUBA1B TUBB1 TUBB3 TUBB6 TXN TXNRD1 TYK2 U2SURP UCHL1 UNC5D VIM WDR1 ZCCHC17 ZFYVE1
